Paper: PMC9603045
Source: Rummagene, which extracts columns of genes from supplementary tables. Genes are given as human symbols even where the study used another organism, and not in the table's order.

Column: ijms-23-12299.nxml--HGVS
Genes (6): FANCM, BLM, PMS1, ATM, RAD51C, RINT1
